Paper: PMC5355288
Source: Rummagene, which extracts columns of genes from supplementary tables. Genes are given as human symbols even where the study used another organism, and not in the table's order.

Column: oncotarget-08-11589.nxml--ID
Caption: Next, we assessed the differential expression of those **2**  Differential Expression of hub genes in healthy skin from Red hair color individuals vs Black hair color individualslogFCATG10CLN3GABARAPL2GBASPCNASNX2WIPI2YWHAG
Genes (8): ATG10, CLN3, GABARAPL2, NIPSNAP2, PCNA, SNX2, WIPI2, YWHAG
